Paper: PMC12101600
Source: Rummagene, which extracts columns of genes from supplementary tables. Genes are given as human symbols even where the study used another organism, and not in the table's order.

Column: KONI_A_2508057_SM1020.xlsx-DEG_HUMAN_ORTHOLOGOUS-Unnamed_0
Genes (1473): AAAS AAMP AARS1 ABCA7 ABCA8 ABCB6 ABCB8 ABHD11 ABHD18 ABI3BP ABT1 ACAA2 ACADSB ACADVL ACD ACOD1 ACOT13 ACOT7 ACTN3 ACVRL1 ACY1 ACYP2 ADAM15 ADAM23 ADAMTSL4 ADCY6 ADGRA2 ADISSP ADNP ADORA2B AEBP1 AGPAT1 AHR AIP AKR1B1 AKT2 ALDH3B1 ALDH4A1 ALG3 ALKBH7 ALS2CL AMDHD2 AMT ANAPC2 ANGEL1 ANGPT1 ANKRD10 ANKRD54 AP1G2 AP1S1 AP3D1 AP3S1 APOE APRT AQP4 AQP6 ARFGAP2 ARFGEF3 ARG1 ARHGAP15 ARHGAP5 ARHGAP6 ARHGEF1 ARHGEF25 ARHGEF26 ARHGEF39 ARHGEF40 ARID3A ARL16 ARL6IP4 ARMC5 ARMC6 ARRB2 ARRDC2 ARRDC3 ARSK ART5 ASPN ATAD3A ATF4 ATF5 ATG101 ATOX1 ATP11C ATP13A2 ATP13A3 ATP1B2 ATP5F1D ATP5F1E ATP5IF1 ATP5ME ATP5MF ATP5PD ATP5PO ATP6V0B ATP6V0D1 ATP6V0E2 ATP6V1F ATP6V1G2 AUP1 AURKAIP1 AVPI1 B3GALNT1 B3GNT5 B4GALNT4 BABAM1 BAK1 BANF1 BAP1 BATF2 BCAR1 BCAR3 BCAS3 BCL11B BCL2L15 BCLAF3 BEX3 BICD1 BIN3 BLVRB BMP1 BMP2K BOLA1 BOP1 BRMS1 BRWD3 BST2 BTBD2 C11orf98 C12orf43 C12orf57 C18orf54 C19orf25 C19orf53 C1QL3 C1QTNF3 C1orf159 C1orf162 C1orf53 C21orf91 C2orf69 C4orf33 C5orf24 C6orf58 C7orf57 C8orf58 CA2 CA4 CA6 CAAP1 CACNB4 CACTIN CAD CALCRL CAMK2N2 CAPG CAPN15 CAPNS1 CARD14 CASP12 CASP6 CATSPER2 CAV2 CAVIN3 CBX2 CBX7 CBY1 CCDC107 CCDC12 CCDC120 CCDC125 CCDC22 CCDC97 CCL2 CCL24 CCN3 CCNC CCND3 CCNE2 CCR2 CCR5 CCS CD151 CD164 CD180 CD19 CD226 CD28 CD36 CD38 CD46 CD53 CD69 CD74 CD79B CD9 CDC20 CDC25B CDC37 CDC42EP2 CDC50A CDC73 CDH11 CDH19 CDHR4 CDK10 CDK20 CDK2AP2 CDKN1B CDKN2AIP CDPF1 CEBPB CELA1 CELF2 CENPV CEP164 CFAP410 CH25H CHAC2 CHCHD10 CHCHD5 CHD3 CHID1 CHM CHML CHMP1A CHMP2B CHMP6 CHPF CHRDL1 CIB1 CIC CISD3 CITED1 CIZ1 CKB CLASRP CLIC1 CLINT1 CLPP CLSTN3 CLUH CMSS1 CMTM5 CMTM7 CNOT12 CNOT3 CNPY2 CNPY3 CNTNAP1 COA3 COASY COL3A1 COL4A2 COL4A5 COL6A1 COL8A1 COL9A1 COMMD5 COMMD9 COMTD1 COPRS COPS2 COQ10A COQ6 COQ8A COQ9 CORO1B COTL1 COX10 COX4I1 COX6A1 COX6B1 COX7A2 COX8A CP CPEB2 CPEB4 CPNE3 CPNE4 CPOX CPSF1 CPSF6 CRAT CRELD2 CRIM1 CRIP2 CRTC2 CRY2 CSGALNACT2 CSNK1G2 CST6 CSTF1 CTH CTSC CTSD CTSK CTSS CTSZ CUEDC1 CUEDC2 CUL7 CUTA CXCL10 CXCR6 CXXC1 CYB561D2 CYBB CYC1 CYSLTR1 CYSTM1 CYTH2 DAD1 DBNL DCAKD DCLK1 DCN DCTPP1 DDRGK1 DDX39B DDX3X DDX4 DDX56 DDX60 DEF8 DEPDC1 DGKZ DHCR24 DHX16 DHX37 DIPK2A DMAP1 DMD DMPK DMRTA2 DMWD DNAJB13 DNAJC30 DNASE2 DNLZ DNM1 DNPEP DOCK4 DOCK6 DOK6 DPCD DPM2 DPP3 DPP7 DPYD DQX1 DR1 DRAM2 DRAP1 DSC2 DSE DSEL DTNBP1 DTX3 DUS2 DUS3L DUSP10 DVL1 DZIP3 E2F1 E2F5 EBPL ECH1 ECT2 EDIL3 EEA1 EEF1AKMT1 EEF1G EEF2 EFEMP1 EGFL7 EGR1 EGR3 EHMT2 EIF2B4 EIF3I EIF3K EIF4EBP1 EIF5A2 EIF6 ELL ELL2 ELOVL1 ELP5 EMC10 EMILIN2 ENDOV ENHO ENKD1 ENOPH1 ENPEP EPHA3 EPHX2 EPN1 ERAP1 ERCC2 ERGIC3 ERICH1 ETFB ETV1 ETV4 EVA1A EVA1C EVC2 EVI2A EVI5L EVL EXOC7 EXOSC2 FAAP20 FAM117A FAM151B FAM169A FAM174A FAM174C FAM199X FAM3A FAM50A FAM81A FASN FASTKD4 FAU FBL FBN1 FBXL19 FBXL22 FBXO44 FBXO6 FBXW4 FBXW5 FBXW9 FCHO2 FEZ1 FGD2 FGFRL1 FGL2 FHL3 FIS1 FIZ1 FKBP11 FKBP8 FLI1 FLNB FLOT1 FLRT2 FMC1 FMR1 FNBP1L FNDC3B FOS FOXC1 FOXM1 FREM1 FRMD3 FTSJ1 FUBP1 FUOM FUT9 FXN FZD6 FZR1 G2E3 G6PC3 GAA GABRA1 GADD45GIP1 GALK1 GALNS GALNT3 GAS2L1 GATM GBA2 GBP5 GCAT GCN1 GEM GEMIN7 GGA1 GGT7 GINS4 GLRB GLRX5 GLS GLS2 GMPPB GNB1L GORAB GPAA1 GPANK1 GPATCH4 GPD1 GPI GPM6A GPN2 GPR108 GPR141 GPR174 GPR34 GPR65 GPR82 GPRIN3 GPS1 GPT GPX1 GPX3 GPX4 GRINA GRM8 GRN GRWD1 GSDMD GSDME GSK3A GSS GTF2F1 GTF3C5 GTPBP1 GTPBP2 GUK1 GULP1 H2AX HACL2 HAL HAP1 HAPLN1 HAUS7 HAUS8 HCFC1R1 HDAC6 HDAC7 HDAC9 HDGFL2 HDGFL3 HECTD2 HEMK1 HERPUD2 HES1 HES6 HGF HGH1 HHATL HIP1R HIPK3 HIRIP3 HIVEP1 HLTF HLX HMCES HMGCL HMGCS1 HOXB2 HPS1 HRAS HROB HS6ST2 HSD11B1 HSF1 HSPA12B HSPA4L HSPB2 HSPBP1 HSPG2 HTRA2 HYAL2 IDH2 IDH3G IDS IFI35 IFI44 IFNG IFT27 IGF2BP2 IGSF8 IKZF2 IKZF5 IL17RC IL7 IL7R INAFM1 INCENP INF2 INPP4B INPP5E INTU IP6K3 IPO13 IRF3 IRX5 ITGA5 ITGAV ITGB8 ITK ITM2C ITPR3 JADE1 JOSD2 KANK3 KANTR KAT2A KBTBD7 KCND1 KCNT2 KCP KCTD12 KCTD15 KIF22 KIF5B KITLG KLC4 KLF16 KLF3 KLHDC1 KLHL25 KLHL28 KLHL5 KLRD1 KMT2B KMT5C KPNA4 KPTN KRTCAP2 L3HYPDH L3MBTL2 LAMB2 LAMTOR2 LAMTOR4 LARS2 LATS2 LCORL LDHB LDHD LEMD2 LEPR LGALS4 LGR5 LHPP LIME1 LIMK1 LIN28B LIN7C LLGL1 LMBRD2 LMF2 LNPEP LNPK LONP1 LPL LRCH4 LRIF1 LRP10 LRP4 LRRC45 LRRC61 LRRC8A LRWD1 LSM10 LSM4 LTBP3 LUM LYPLA1 LYPLA2 LYSMD2 LYSMD3 MAD2L2 MAF MAGEE1 MAGOHB MAN1A1 MAP2K2 MAP2K3 MAP6 MAP7D1 MAPK12 MAPK3 MARCHF1 MARCHF7 MARK4 MARS1 MAST3 MAZ MBD3 MBD6 MBLAC2 MBNL1 MBNL2 MBNL3 MCAM MCAT MCM7 MCOLN3 MCRIP1 MDH2 MEA1 MEAK7 MECR MED15 MED16 MED24 MED29 MEF2A MEGF6 MEGF8 MEN1 MEPCE METRN METTL1 METTL17 METTL26 MEX3B MFGE8 MFSD12 MGARP MGAT2 MGLL MICAL1 MICOS13 MICU3 MIEN1 MIF MIGA2 MIIP MINK1 MKNK2 MKS1 MKX MLANA MLST8 MLYCD MOB1B MOSMO MOV10 MPDU1 MPI MPND MRM1 MRPL11 MRPL12 MRPL14 MRPL2 MRPL27 MRPL28 MRPL4 MRPL46 MRPL52 MRPL54 MRPL58 MRPS12 MRPS16 MRPS18A MRPS24 MRPS26 MRPS34 MRPS7 MS4A14 MSR1 MSRA MSRB1 MTCH1 MTCL3 MTCP1 MTFR1 MTPN MUL1 MVB12A MXRA8 MYBBP1A MYG1 MYL11 MYL6 MYNN MYO18A MYO1H MYO7A MZT1 N4BP3 NAA38 NABP2 NADK2 NAGLU NAT9 NBEAL1 NCAPD2 NCAPH2 NCOA2 NDRG2 NDUFA11 NDUFA13 NDUFA2 NDUFA3 NDUFA5 NDUFB10 NDUFS3 NDUFS5 NDUFS8 NDUFV1 NDUFV3 NEDD8 NEGR1 NEK8 NELFCD NELFE NENF NGDN NHP2 NHS NKIRAS2 NLGN1 NLGN2 NME1 NME3 NME6 NMT1 NOC4L NOL4 NOP10 NOP2 NOP53 NOVA1 NPAS2 NPDC1 NPEPL1 NPRL2 NR1H2 NR1H3 NR2C2AP NR2F1 NR2F2 NRM NRN1 NSUN3 NT5DC2 NT5M NTMT1 NUBP2 NUDC NUDT1 NUDT14 NUDT16L1 NXPE4 OAS3 OBSCN OGDHL OGFOD2 OGN ORAI1 OS9 OSBPL11 OSBPL8 OSGEP P2RY12 P2RY14 PABPC4L PACSIN3 PAK4 PALLD PANK3 PANK4 PARD3B PAX9 PAXX PCBP1 PCBP4 PCDHB13 PCDHB16 PCDHGC4 PCGF1 PCMTD1 PCMTD2 PCOLCE PCYT2 PDCL PDE3B PDE7B PDIA5 PDK2 PDLIM1 PDPN PDZK1IP1 PER1 PEX39 PFDN5 PFDN6 PFN1 PGGHG PGM2 PGPEP1 PHB2 PHC1 PHC2 PHF2 PHF20L1 PHF5A PHGDH PHIP PHLDA3 PHLDB1 PHPT1 PI4KB PIDD1 PIH1D1 PIK3AP1 PIK3C2A PIK3CD PKIA PKM PKN3 PLA2G4A PLA2G4C PLAGL1 PLBD2 PLCD4 PLEK PLEKHG3 PLEKHM2 PLIN2 PLOD1 PLPP2 PLSCR3 PLVAP PLXNB1 PMEL PMEPA1 PMM1 PMP2 PMVK PNPLA7 PNPO POLD2 POLM POLR1C POP5 POP7 POSTN POU3F2 PPAN PPDPF PPFIA2 PPIP5K2 PPM1M PPP1CB PPP1R11 PPP1R12C PPP1R18 PPP1R1C PPP2R2B PPP3CB PPRC1 PPT2 PQBP1 PRCC PRDX2 PREB PRELID1 PREX1 PRKAG1 PRKCSH PRKD2 PRKG1 PRMT1 PRMT2IP PRRG1 PRRG4 PRSS16 PRSS23 PSD3 PSMB10 PSMB3 PSMB4 PSMB5 PSMB6 PSMB8 PSMB9 PSMC4 PSMC5 PTBP3 PTDSS2 PTGDS PTGES2 PTGS2 PTN PTP4A1 PTPA PTPN23 PTPN4 PTPN6 PTPRC PTPRCAP PTPRD PTRH1 PUF60 PURA PUS1 PYCR2 PYCR3 PYGM PYM1 QPCT QSOX1 RAB13 RAB17 RAB18 RAB1B RAB24 RAB33B RAB39A RAB39B RAB3A RAB43 RAB4B RACK1 RAD23A RAD9A RANBP3 RANGAP1 RAP2C RAPGEF3 RASEF RB1 RBCK1 RBM10 RBM15 RBM3 RBM47 RECK RELA RETREG2 RFX1 RGL3 RGS1 RGS7BP RHEBL1 RHOB RHOD RHOG RIN3 RING1 RIPOR1 RLBP1 RND2 RNF128 RNF13 RNF144A RNF166 RNF167 RNF180 RNF2 RNF40 RNF8 RNH1 RNPC3 RO60 ROBO4 ROMO1 RP2 RPAIN RPL10A RPL11 RPL13 RPL13A RPL18 RPL18A RPL19 RPL26 RPL28 RPL32 RPL36A RPL37 RPL37A RPL38 RPL6 RPL7A RPL8 RPP25L RPS10 RPS11 RPS12 RPS14 RPS15 RPS16 RPS17 RPS18 RPS19 RPS19BP1 RPS26 RPS27 RPS28 RPS5 RPS6 RPTOR RRAS RRM2B RRP1 RRP12 RRP36 RRP7A RS1 RSBN1 RSBN1L RTEL1 RTF2 RTKN RUNX2 RUSC2 RUVBL2 RXRB RYR1 S100A6 SAC3D1 SAMSN1 SAMTOR SAP30L SAPCD2 SAR1B SBF1 SCAI SCAMP4 SCAP SCARF2 SCN9A SCRIB SCYL1 SDF2 SDHAF1 SDHAF3 SDR39U1 SEC62 SELENOT SELENOW SEM1 SEMA3B SEMA3D SEMA3E SEMA4D SEMA4F SERINC1 SERP1 SERPINB8 SERPINF1 SERPINI1 SERTAD1 SGF29 SGK1 SGMS2 SGSM3 SGTA SH2B1 SH2D5 SH3BGRL SH3BGRL3 SH3GLB2 SHKBP1 SHMT2 SIDT2 SIVA1 SIX1 SKIL SLC16A10 SLC16A3 SLC16A7 SLC17A6 SLC18A2 SLC1A5 SLC22A17 SLC24A4 SLC25A1 SLC25A10 SLC25A22 SLC25A24 SLC25A34 SLC25A39 SLC26A6 SLC29A1 SLC2A13 SLC2A4 SLC2A5 SLC30A1 SLC35A3 SLC35B2 SLC35C1 SLC35H1 SLC37A4 SLC38A10 SLC38A7 SLC39A7 SLC48A1 SLC4A3 SLC4A5 SLC61A1 SLC71A2 SLC7A5 SLC9A5 SLITRK2 SLPI SLX9 SMAD7 SMARCD3 SMDT1 SMIM11 SMPD1 SMPD2 SMPD3 SMYD2 SMYD5 SNAI2 SNAPC2 SNRNP25 SNRNP35 SNRPB SNRPD2 SNRPG SNX11 SNX16 SNX21 SNX8 SOCS4 SOD1 SOWAHC SOX10 SOX11 SOX4 SP3 SP4 SPA17 SPEF1 SPEG SPHK1 SPIN4 SPOPL SPOUT1 SPP1 SPPL2B SPR SRC SREBF1 SRF SRGN SRM SRXN1 SSNA1 SSR2 ST6GALNAC6 ST8SIA4 STAP1 STAP2 STC1 STK17B STK26 STOML1 STUB1 STX4 SUPT4H1 SWSAP1 SYDE1 SYMPK SYNGR2 SZT2 TACC2 TAP1 TARBP2 TARM1 TBC1D17 TBCB TBCC TCEAL8 TCEAL9 TCF19 TCIRG1 TCN2 TCOF1 TEAD2 TECPR1 TECR TEDC1 TELO2 TEN1 TENT4B TENT5D TEPSIN TESK1 TEX264 TFAP2A TFPI2 TFRC THAP4 THEMIS THRA THRB TICAM1 TIMM10 TIMM50 TIMP1 TK1 TKT TM2D2 TM6SF1 TMC6 TMED1 TMED3 TMED5 TMED7 TMEFF1 TMEM107 TMEM120A TMEM123 TMEM141 TMEM147 TMEM14C TMEM176B TMEM177 TMEM179 TMEM200A TMEM201 TMEM222 TMEM223 TMEM238 TMEM250 TMEM252 TMEM256 TMEM258 TMEM267 TMEM38A TMEM47 TMEM51 TMEM82 TMTC3 TMUB1 TMX1 TMX3 TNFRSF11B TNFSF10 TNIP1 TNIP3 TNK2 TNS2 TOB1 TOMM6 TOMM7 TOR2A TOX TP53 TP53INP1 TPCN2 TPD52 TPI1 TPRA1 TPRN TRAF7 TRAM1 TRAPPC1 TRAPPC2L TRIB3 TRIM11 TRIM23 TRIM28 TRIM59 TRIR TRMT112 TRNP1 TROAP TSEN2 TSPAN10 TSPAN12 TSPAN2 TSPAN32 TSPAN4 TSPO TSR3 TSSC4 TTC14 TTLL12 TTYH2 TUBA1B TUBA4A TUBB4B TUBG1 TUFM TUSC1 TXNL4B TXNRD2 TYRO3 U2AF2 UBA52 UBA6 UBC UBE2C UBE2E1 UBE2V2 UBE3A UBQLN2 UBXN1 ULK4 UMAD1 UNC119 UQCC2 UQCR10 UQCR11 UQCRQ URM1 USE1 USF1 USP53 VAC14 VAMP4 VAMP5 VAMP8 VBP1 VCPIP1 VEPH1 VKORC1 VMA21 VPS16 VPS28 VPS37C VPS37D VWF WASHC4 WBP1L WDR54 WDR81 WDR83OS WHRN WNK4 WRAP73 XK XKR9 XRCC1 XRCC3 YIF1A YIPF1 YIPF2 YIPF3 YTHDC2 YTHDF3 ZBED3 ZBTB10 ZBTB17 ZBTB18 ZBTB33 ZBTB41 ZBTB42 ZBTB6 ZC2HC1A ZC3H10 ZC3HC1 ZCCHC10 ZDHHC12 ZDHHC16 ZDHHC7 ZER1 ZFYVE19 ZIC1 ZMIZ2 ZNF213 ZNF219 ZNF250 ZNF367 ZNF503 ZNF513 ZNF519 ZNF521 ZNF580 ZNF691 ZNF692 ZNF800 ZNF865 ZRANB2 ZSWIM6 ZSWIM7
